Paper: PMC9744873
Gene lists read by software from the paper's tables and supplementary files (Rummagene). Names were converted to human gene symbols, whatever the organism studied; row order is not kept.

Column: 42003_2022_4314_MOESM4_ESM.xlsx-Supplementary_data_1-Enriched_genes
Caption: We recently reported that monoubiquitylation of histone H2B (H2Bub**1**)  Supplementary Data 1-5
Genes (2415): INPP5J, SLC43A1, MAGED2, SLC38A5, DESI1, GNB4, TACSTD2, ITGA6, EXOSC5, SMU1, ALDH1A3, ZNRF1, TMEM129, SH3PXD2A, RPS6KL1, PLAGL2, TGFBR3, DYSF, FHOD1, PCDH7, GLIPR1, DYNLL2, RBP1, ATP8B1, ABI3BP, ZYX, F2R, EEF1A1, PLAC8, NOL4L, SMAD9, RBM18, CLEC11A, ZNHIT1, GLUL, DCTN1, PLXNA1, EPHX1, DBI, LPIN3, GUF1, SNED1, STRA6, MFAP3L, RIGI, ITFG1, CACNA2D1, AKAP13, SERINC2, RAPH1, RPSA, VPS35, TINF2, TMCC3, TCF25, TAPT1, KIRREL1, GBP4, FBXO6, CDKN1A, TTC3, NELFB, SERTAD1, E2F8, KIF2C, CHST2, DSG2, HMGN2, TAP1, MMP14, TRAF7, EIF4G1, LAMB1, ZBTB7A, WNT5B, CPEB4, HYLS1, COL18A1, CCN1, USP22, SRSF9, NAE1, TKT, ADAMTS5, SEL1L, PLXDC2, PAQR4, GNAS, RARS1, RNF31, CREBBP, ATF3, SYNGR2, NIP7, ARPC3, PLXNA2, ADCY6, TAPBP, BPNT2, RASA2, LRRFIP2, CYP1B1, DNAJB14, AP2M1, PABPC1, SDC3, ID3, SGMS1, CTDSPL, HSD3B7, KRT7, PBX1, CACNG8, MON1B, TTC28, OSBPL8, COX4I1, DHRS1, CELSR1, CALHM5, G3BP1, HSDL1, ASB8, SAMD9, GGCX, LRPPRC, KPNB1, CMTM3, PTPN11, CCNI, GORASP2, MKX, PPA2, MBNL1, ZDHHC15, MECOM, PITPNM1, SOX9, ARHGAP17, ANXA2, SVIL, PNN, DPYSL2, FBN2, DGKI, HNRNPF, GSDME, TSLIG3A, VAC14, CEP55, FKBP14, BRD3, HIPK2, TRIM2, BCAT2, LDB1, CENPT, SLC25A25, TYMP, ZNF37A, COQ4, TELO2, TNIP1, KIAA1549L, CPT1A, TIAM1, NTMT1, BAG1, RPS7, PDPR, HOMER1, BEX2, NEDD4, TMEM158, SPRED2, ADAMTS14, EFCAB14, USP10, MYO5B, CRAT, RPL32, NOVA1, VOPP1, ZMAT3, ROCK2, TLR4, SEPSECS, MED12, BLTP2, PCNX4, C1R, MAEA, TMBIM6, DOK1, L1CAM, ITGB4, MAPK3, PPP1CC, CKB, GADD45A, LGMN, FRMD5, PCDH1, DEK, PHLPP1, MARVELD1, KYAT3, AKAP12, PARP2, ITPK1, DAZAP2, ARF3, TRIM25, ST6GALNAC4, KCNJ15, SCARF2, CYSTM1, SPTBN1, RBPJ, DDX1, THEMIS2, CA8, HIF1A, PROSER2, COL4A2, ATP13A3, IPO7, SUSD6, MYH9, FBXW5, VARS2, ZNF518B, SF3B3, LRP10, ABCG1, FSCN1, SPATC1L, PRMT2IP, FCGRT, PDS5A, CHMP1A, SEMA3C, OGFOD1, LNPEP, TRIM41, CFAP251, APOD, RPS6, GREM1, CRTAP, RANGAP1, AK5, EFL1, DPP7, COL6A1, WDFY1, CIAO2B, BSN, S1PR3, ABCA7, OSTM1, PCSK5, ABCC5, SPCS3, UACA, MYO1B, ARHGEF37, NAV2, NIN, LRP3, INPP4B, KCNK2, CDH5, POU3F3, MAGED1, PPM1E, CELF2, CREB5, ITSN1, RETREG1, LUZP1, NLGN1, PLEKHG1, ATL1, ZC3H7B, AJUBA, POC1B, INIP, NFKBIA, INHBA, UBFD1, LGALS1, PRKAR2A, CCDC71, MAF1, GPC6, CMIP, DAD1, HUNK, LDHB, MTO1, MBIP, NSD2, ACTBL2, GLE1, TUBA1A, BCR, NDEL1, MB21D2, FKBP15, GDA, AKR7A2, PHACTR1, ASPM, ARHGAP29, NUAK1, EXD2, FKBP10, MPP4, TRIM56, KLF8, NRP2, PPP1R26, PHETA1, DCDC2, EAPP, SLC20A1, TADA2B, BLMH, KRT18, EIF1, ATP5MC2, ADM2, TRPA1, RBM23, ZNF704, KCTD16, ZBTB4, KIF5C, RASSF8, DKK3, HNRNPA1, ZNF219, SMOX, REEP2, KAT8, ITPRIPL2, HSPG2, ADAMTS15, SHISA2, DCLK1, GLTP, GRID1, APOBEC3C, TTLL7, KLF9, MACROH2A1, PRR15, CD55, TIMP3, PARP12, TECR, RHOD, TBC1D24, CHCHD7, CASP8, CCNYL1, CSNK2A1, TONSL, ARAP2, PTPN1, BNC1, KIAA0513, WFDC2, HOMER2, PCSK9, FAIM, ALDH3A2, SFXN1, SELENOT, KRT19, ANO9, OASL, CCDC80, RAP1B, PDP1, MAPKAPK2, RAC1, LARGE1, PAG1, P2RY2, CUEDC1, MOGS, FCF1, SLC20A2, ATF7, SEC24A, SETD3, ACP1, TMEM163, TM9SF4, KCTD10, CCND2, PSIP1, RPL9, PLLP, TSPO, SLC27A4, VPS41, IDE, CLIC6, FKBP9, PNMA2, PLAU, MPHOSPH6, DHCR24, LIMD2, NELL2, AKIRIN1, IL17RA, ARFGAP1, RHOC, FAM3C, NRP1, SRPX, EML4, DDB2, STON2, HINT3, RRAS2, MRI1, RSAD2, FN1, TTLL11, SAMHD1, DENND3, RPLP1, TULP3, CCNY, LEPROT, ASPNAT, RAC2, PDAP1, LYPD1, NUP93, SECTM1, ITGAV, PGM2L1, MAFF, SND1, KIDINS220, PGAP6, TMEM248, CDK6, SUN3, DUSP4, TPM4, ZNF607, ACTR2, ZC3H18, DMRTA1, KCNIP3, LRFN4, PLA2G15, OAT, MCIDAS, TOP2A, IGF2BP3, PLIN2, NKTR, GOLIM4, SUSD3, IST1, FSTL1, ADAM15, DICER1, USP18, ABHD4, EXOC6, SORBS1, CDKN3, CYS1, NUMA1, FRMPD4, ABLIM2, B3GALNT1, TMPRSS2, SOAT1, PTPRO, DSP, FN3K, NEK2, NDST1, MAPK8IP3, ZNF563, COL14A1, PLS3, HMGA2, DDX56, MBNL2, IRF7, CBR3, ERO1A, CIAO3, PPP1R12A, CENPN, NDUFS8, XKR8, IKBIP, STS, P3H1, VEGFC, CDK2AP1, EMILIN3, STK32B, COCH, SLBP, FBXO28, XYLT2, WNK1, PM20D2, SLCO2A1, SSR2, ATXN1L, RCN3, HNRNPR, NPEPPS, SLC31A2, PITHD1, PPP1R15A, CRACDL, GPX4, IFRD1, TMTC1, CSF2, PDE10A, VPS35L, RESF1, COPG1, MACIR, GMPPA, NOTCH2, FANCG, THBS1, QDPR, ROR1, STRBP, TP53INP2, SLFN13, AGRN, HIVEP3, TSHZ3, CUEDC2, PSME2, IFNLR1, PRR11, SCARA3, CRISPLD2, CDC42, EVA1A, RNF10, OGFRL1, GNB2, RPA2, SLIT3, KIAA1191, RGP1, PARP14, MANEAL, NFAT5, FBXL5, AMFR, OST4, MCM2, ASAP2, MGAT2, ESPL1, ZC3H7A, CIZ1, E2F2, CARNMT1, DDX24, GPRC5C, UTP4, LRRC75A, ST6GALNAC2, GNE, CHD7, RAI14, DOCK4, NECTIN3, ARL2BP, COPB1, ATP6V0D1, FLRT2, HERC4, MAPKAPK5, CENPV, ANGPTL4, PHAF1, COPS7A, BCL2L11, CHPF2, SUN2, DNAJC14, EML1, MAMDC2, DTX3L, FLNC, SIK1, TOMM7, TRAPPC10, POGLUT3, C1GALT1, NDUFB10, GRK2, POLDIP3, DLGAP4, TBC1D10B, NDRG2, CAPZA1, UBE2N, CAPG, SNX9, CAV2, SPOCD1, SPARC, DCAF12, ASF1A, ZFP37, PLA2R1, DCTN5, AKIRIN2, CAP1, CCDC88C, PORCN, CBX3, FAM234B, GJA1, NUDT16, CERS5, EEF2, SF3A2, ICOSLG, MAP1LC3A, FUT8, HAUS6, LRRN4CL, SEC61A1, STMN3, SERTAD2, HSPA4L, SMAGP, FUZ, MRTFB, FGFRL1, WNT5A, ZSWIM4, IL24, GANAB, CDR2, TP53, PRKAA1, SEC62, DENND1A, PITPNM3, C6orf62, CXCL1, TENT5C, NUP214, PRRC2B, SIAH3, PPFIBP1, POPDC3, PCDH19, REEP3, INSR, WDR62, PPP2R3C, KRT80, PHPT1, MYADM, TUBB, EVC, TMEM120B, LITAF, SLC48A1, MGRN1, CMKLR2, COG5, NMD3, F2RL2, SLC2A13, CDC20, STEAP3, TMEM128, GPNMB, PYGL, HHEX, RPN1, TFRC, MXRA7, LIMK2, NEK7, APLP2, FMN1, E2F1, SLC7A2, KLF3, PLOD1, PIP4K2A, TBC1D13, PRR13, CAMK2N1, SELENON, SPTSSA, TBC1D9, ABCA1, SLC36A4, LANCL1, TRUB2, CNN3, PTPRJ, KHK, ZDHHC8, DUSP1, ITGA9, HOXD8, EIF2AK2, PDGFC, SAV1, SYNJ2, HACD2, H2AZ2, PRDX2, HBEGF, LRATD2, LRRC8D, TMED2, CD9, RPL4, SYNC, SHISA9, HSDL2, ST6GALNAC5, QPCT, ANXA5, PHF10, SBF1, FIGN, CDH2, CHURC1, E2F4, TNFSF4, CNOT1, MARF1, SLC35F5, CLDN1, FLG, CIAPIN1, ISG15, PAPSS2, DPH7, P4HA2, TRAM2, CNIH3, RADX, CD34, PER1, TERT, VSIR, NUP210, HAS2, RABEP2, INF2, PPP6C, ANOS1, BFAR, ELOVL2, SLC39A7, AVPI1, ARRDC1, PICALM, METRN, TRIB3, PDPN, PSMA7, ETV4, ACVR1, ITGB1, PDXK, IFIT3, SHOC1, RNF19B, NTNG1, ALDH2, ACAT2, PMM2, XPO6, NABP1, SLC16A14, HHIP, EIF3A, PRSS23, BRME1, EVI5, HECA, POLD2, AGO2, CD276, ZNF629, MX1, GSN, MVP, RBM19, CA12, ARSA, RELN, UBE3C, TERF2IP, PGM5, AGPAT2, LRRN4, RTL8C, PDK2, MUC16, RHPN2, SERP1, CREBRF, SLC38A7, THSD4, FCMR, PTHLH, MEAK7, BRD7, NEO1, ARMC5, ARSJ, ZNF319, CAVIN1, ATP6V0B, KCNMA1, COX7A2L, ZIC2, RHOF, TRAPPC6B, AMIGO2, RCN1, CTNNB1, WFS1, PREPL, ID2, LETMD1, MSI2, ODC1, ZNF395, PTPN21, UHRF2, WDR35, MX2, ABCA3, ORAI2, RIBC2, GLS, TRIB2, BMPER, SLC2A8, VIPR1, KCNJ6, BRI3, PHF19, SSBP3, PSAT1, TPRA1, PPARGC1A, ST6GALNAC6, UBAC1, SPOCK2, THUMPD1, CCAR2, SELENOW, GGA2, FAM107B, DAB2, SCAF11, SLC6A9, EBF3, VPS26B, SMIM14, SCNN1A, RPS15A, CCNG2, DDRGK1, LPAR1, SCARB1, FAM124A, GTF3C2, GALNT5, SHANK1, MAOA, EXOSC2, ATXN2L, RAB23, RAP1GAP2, PDIA3, JAK2, TNFRSF12A, RPL22, CTSV, COL7A1, MAVS, PALS1, C1orf226, SLC2A3, POLE3, ITPR2, SIRPA, ABCF2, RAB11FIP3, VPS9D1, CAMKK2, WHRN, OSTC, CACNA1C, ANO10, POFUT1, QKI, DCAF12L1, UBAP1, ERGIC2, HSP90AA1, IGF2R, MAZ, NPC2, PCNX1, RAC3, THY1, PTGES3, TMEM50A, PARN, GALNT3, PKM, IMPDH1, GXYLT1, TGFB1, PDPK1, SLC16A2, KANK2, LSR, AP1G2, NOTCH1, CALB2, SLC12A9, SAA1, DAB2IP, ARFGEF3, AVL9, TADA3, SLC23A2, ASAP1, THBD, SHCBP1, PMAIP1, MELTF, WDR1, PPIA, MPP7, CREB3L2, ZNF22, UCK2, MCM3AP, CAND1, COL11A1, SYNPO, FLOT2, ADAMTS1, PHGDH, LYN, CSF1, PSME1, EIF2S3, TRIO, AHRR, SHROOM3, PBK, SIGMAR1, NID2, TDRP, DIPK1B, STOML2, SEC13, UBL4A, CPPED1, BTG1, ADAM9, CEBPD, ZDHHC17, DOCK11, CDC25B, TXLNG, FOXG1, EFNB2, KIAA1958, RSL1D1, CSRP1, IL18, CPED1, PIM1, RFWD3, COL5A1, GNB5, HR, EGR2, EHMT1, RBPMS2, KCTD12, NBR1, SH3BGRL3, SEZ6L2, CMPK2, BACE1, KCNN4, ZFPM2, UNC5C, TMEM92, TSC2, SH2D3A, SH3GL2, SUPT16H, GSPT1, PSME3IP1, UBP1, TRIP12, EPM2AIP1, RPL41, BAZ2A, HSPA8, SON, CYLD, C11orf68, SLC6A17, EPDR1, HNMT, EDN2, ZNG1A, VPS11, RFK, SET, CEP295, EPHB2, GIT2, CERS6, SPINT2, ZKSCAN1, DHX38, GTF3C5, NFE2L1, NOVA2, EEF2K, TUBA1C, TLCD4, CDCA2, MYOF, LRP4, NTM, ATP2C1, SNX19, CBR1, LOXL2, RFLNA, SNN, PAPLN, GPC4, MAP3K9, SMURF2, SMARCD1, PKN1, CPEB2, INPP5E, GTF3C1, MAP4, LIMK1, CASC3, CKAP4, PDE7A, ZCCHC14, C9orf40, CNR1, RBL2, PTTG1IP, COX7C, UBXN1, ADGRV1, AACS, NFX1, STAT1, CAMK4, GFPT1, TRHDE, CD320, NEURL1B, DNER, GOLM2, CLSTN2, RRAS, DAPK1, SPATA33, DMBT1, SRCAP, GABARAPL2, HLA-B, TMEM123, EIF5A2, AARS1, NEURL1, UBE2I, ADPGK, PDE1C, EREG, UBAP2L, SLC22A15, GAREM2, CPM, RAB13, PHKB, GABARAPL1, CPVL, FTO, GLYR1, ABCC3, STT3A, GAB2, ADAMTSL3, HAPSTR1, KIF24, CLIP3, CYP1A1, DLC1, PPM1H, STARD13, USB1, SOD2, CEBPB, SERPINH1, CBFB, MME, PDXDC1, DGAT2, AMZ1, RNF144A, PTGES2, PIMREG, RPS29, FADS3, FHIP2A, CALR, CD59, RPL13, MIGA1, KAZN, HELZ2, ACTR3, NPTN, MCM5, STT3B, PRXL2B, RPLP0, DOK5, GOLGA4, DUSP16, SPRING1, TMX4, TMEM108, HAPLN1, SGSM2, TFG, PLEK2, HTRA1, TWIST1, NTN1, CD82, ADGRA3, MLXIP, ATRN, SACS, PYGB, CEBPG, THBS3, ECPAS, EPSTI1, PGR, COPZ2, PVR, RAB14, SETD7, DIRAS1, MATN3, NR2F1, RASAL2, WIPI1, MGAT4A, ANKRD11, TMEM268, IRS2, DMKN, GNS, RPL6, AGTPBP1, SMARCA2, TBC1D19, TSPAN9, SORD, LMAN1, HMOX2, ANO6, APBB1, TAOK3, WWC2, TMEM200C, JPT2, MALL, PIM3, NRSN2, DNAJA2, EIF4E2, BRSK2, APAF1, RFX2, PPP4C, PRPF4, PSMB5, B4GALT6, MET, PTPRR, CHTF18, TP53BP1, RALGAPA1, SLC35F1, NPTXR, TMEM214, GPR156, TRANK1, SEC23IP, SOX13, ADAR, PLPBP, SEC24C, NRDC, COL6A2, SETD2, TOX2, HOXC10, SEPHS2, CLTC, GALNT7, CHST11, HSP90AB1, ARHGAP31, FZD3, HSBP1, EPS15L1, SPTLC1, SAMD10, PFDN5, DENND2A, NETO2, ZEB1, PAK3, CCDC86, CTSD, PHLDA2, DTNA, LRSAM1, TGFBI, CLVS2, RPL13A, ZNF302, TNRC18, PRTFDC1, SPRYD3, SMARCA1, FBXW2, FZD7, HOXB9, ALMS1, LSAMP, MED13L, TM7SF2, LRRC7, RPGRIP1L, SNX30, ADRA1B, RELB, ABCC1, LIN7A, NFASC, NCKAP5L, FUBP1, SORL1, OAS1, PGP, CAV1, POFUT2, RNF40, MYBL2, STEAP4, ARPC1B, KLF6, MGAT5, SLC2A1, GRK3, MTMR12, CCDC28B, PHYHIPL, NF2, NUDT21, CENPU, RECQL, LIPA, PLOD3, LRRFIP1, UBXN2B, ETS2, XAF1, DNM1, TP53I11, PTPA, BHLHE40, KLHL24, TCTA, SNX17, ENO1, BAZ2B, PRICKLE2, PLOD2, TMEM44, USP1, SFRP1, ADGRG2, KMT2C, ATP2A2, IFI44L, YY1AP1, MSRB1, EMP1, GAN, CPE, GCN1, CLPP, NAV1, ZBTB5, SELENOI, ARL1, COPZ1, PSMD7, RASA1, PSME4, PACSIN3, PRRC2C, MCFD2, LPAR5, KIF3B, PSAP, IQCE, SLC22A4, GDE1, DDX60, EMP2, POLR2A, SH3BP4, GRB2, CXADR, JUNB, FPGS, SLC25A3, MANSC1, CALM2, ACO1, TXN, DLG1, GBP1, A2M, TENM2, BRMS1L, PIK3R3, RGS7, TMEM237, GATA2, KIT, TOR4A, PLD5, PCBP2, SDR39U1, TTYH3, AFF3, GPR21, MFAP5, SEC24D, FMNL1, PKP2, OSBPL3, SCD5, MYLK, JCHAIN, DYNC1LI2, KARS1, PTPN14, PHLDA3, ITGA11, WDR5, HDAC9, APEX1, PDE4D, SMOC1, NGEF, SLC22A23, TRIM46, MTA2, HSD17B4, TNS4, NOMO3, PER3, CDYL2, DGKH, BIRC3, TOP1, SOCS4, SAPCD2, PLAG1, CLCN3, SEMA7A, STARD7, TCOF1, EPHB1, SLC3A2, GDF11, PATZ1, RNASEH2B, EEIG2, RPL31, PEBP1, CXCL16, TRIP6, PSMB7, RAB1A, ARHGAP1, METAP2, STX1A, CFAP20, REC8, EMC8, CCNG1, WDTC1, DDB1, ADGRL1, TMEM263, SPG7, PLK1, EARS2, F3, CCDC117, CSRP2, MAP4K3, SLC1A1, TAOK1, RPL7A, ZNF521, MUC1, PMEPA1, COL5A2, PKN3, TMEM167A, MEIOB, ABCC4, EPB41L2, SEMA3F, SLC25A16, HSP90B1, PKD1, SEC31A, CCND1, HIVEP1, ATRX, MSRB3, STRN3, CHD9, SERPINE1, A4GALT, ADCY9, CCBE1, UPP1, ATOH8, RXRA, RPS4X, XRCC5, DYRK1B, PDIA4, SH2B3, PCK2, SH3PXD2B, NR1D2, NBPF1, SNTB2, ABL1, GDF7, RPL37A, NEK6, IFIT1, SLC35C1, FAM117A, DDX31, LOXL3, EIF2B1, OAS3, ARHGAP24, ILRUN, CHD4, NT5E, MLH3, ZHX1, NEFH, PINK1, ENTPD7, NEBL, TSPAN13, TMPPE, SLC2A10, SLC11A2, TMEM39A, PPL, ZDHHC1, ARSI, ATE1, TMBIM1, RPL14, IVNS1ABP, IRF1, COX8A, PLAUR, PDLIM4, GMPR, MSLN, CSTB, PDLIM1, GBP2, AIFM2, LPGAT1, HERC6, LOX, FBXL16, ATP2B1, CYBA, BEX1, HYOU1, MSN, PIEZO1, WASHC4, SLC4A7, HAS3, ZBTB38, NAPRT, RPL21, JCAD, PCYT1A, MYO1D, EFNA1, MAD2L1, CCDC106, MBNL3, DAP, FOXL2, TOPORS, SSNA1, TBC1D1, DNAJC10, EPS8L2, PLAA, HAVCR2, CLEC16A, USP7, RSRC2, FRMD3, DDX49, MRPL28, NACA, MOB1A, IFITM1, LAMP3, GRPEL1, QPRT, RPL24, STXBP2, MFHAS1, BCKDK, TUBB4B, SALL2, RUSF1, TLE3, ARF4, INA, MAP4K4, TRAF2, CHDH, LRRC58, TRAF1, MGST1, GJB2, PLS1, AKNA, CTSB, CHN2, SPINT1, CDK5RAP2, TGFB1I1, MBP, GALNT14, DZIP1, MAP1LC3B, PIP4P2, SIDT2, ZNF469, CFAP97, ADGRL3, NRCAM, BCAM, TENM3, NFATC2IP, GNA12, DTX3, HPCAL1, LAMA5, CHST14, ACSL4, IER5L, ARHGAP12, TUFM, NIBAN1, NSMF, CLK4, NDRG1, CXCL8, TLL1, MRPS2, TAOK2, MAT2A, NUTF2, ZSWIM5, CSNK2A2, SYNJ2BP, GNA13, TMED10, NAT14, VSTM1, CEP78, S100A10, CRIM1, AP1G1, CEND1, CLSPN, DPYSL4, PXDN, SIX2, WDR59, TMEM201, ASS1, ENTPD4, UCHL1, ICAM1, NOMO2, KIRREL3, CMTR2, SRPRA, THEM6, LDLR, UBAP2, ZNHIT6, HIF1AN, PFN1, HEG1, ANAPC2, MPG, TACC2, CAPN2, NNMT, IFNGR2, GAS6, SEMA6B, RAPGEF1, TUBA4A, ITGA5, RHBDF1, IMPA2, DCHS1, ARHGAP5, PDZD2, TMEM47, CPNE2, FAM111B, FBXL19, VIM, IGF1R, GYPC, TBL3, FBXL14, PLK2, IGF2BP2, VPS4A, GNPTAB, GBP5, ST3GAL2, MYOM3, STUB1, DDAH2, SEMA3E, PLXNB1, EEA1, TOX4, PAQR5, FRMD6, UBE2H, TBC1D8B, DDX23, FRY, CRMP1, SATB2, FNBP1, TXNDC11, DEF8, DYNLRB1, LTBP2, CPNE7, EHBP1L1, CYB5A, RBM28, VWA5A, VSTM2L, BCL7C, DISP3, TNS3, SHC3, SOX12, PAX8, OXA1L, IFI44, HINT2, NEDD9, MGLL, ERFE, SEC16A, AP3D1, OGDHL, CTSF, HMGN3, UQCRC2, TNS2, METTL9, ATM, TPK1, ARHGAP20, ATP5F1B, NOS1AP, SPOCK1, CDK17, APH1B, ALAD, DAPK2, ZC4H2, ARPC1A, ERMP1, MDK, PGCKA1, CA2, NT5DC2, STX1B, HDAC5, MYO9B, MLF2, HLF, NETO1, NOCT, DCTN2, TES, NFRKB, PLA2G4A, NUP205, VCL, RARRES2, MBTPS1, MAGEH1, NDOR1, VSNL1, CDV3, ATXN7L3B, APOL6, CDC42EP3, TMEM132B, WNK2, CBX5, NPRL3, KDM4B, POLR2C, CDH11, TPM1, MEST, ACTN1, KCNK6, TRIOBP, ABTB3, TACC3, HERC5, MARK4, FIRRM, EFEMP1, CLCN7, BCL3, ARHGAP18, CDH13, CBL, ALDOA, UBE2K, ADGRE5, CD2BP2, DENR, KPNA4, DDX19A, NFATC4, NCSTN, PCM1, NFIA, KDSR, PKD2, DYNC2I2, ANPEP, CFH, FZD6, VSIG10, SLC15A3, SH3GLB2, TLX3, ADCY7, G2E3, CRTAC1, UCK1, RRBP1, SRPK2, ARL6IP1, NOP9, TOR1A, CCNA1, ANXA6, ERCC6, PRMT5, MRPS5, CAVIN2, TMOD1, REPIN1, ELP1, AP1S1, PPM1F, IFIH1, FTH1, EGFR, MVB12B, LAMB3, PDGFA, VMA21, DOK4, KDELR2, PPME1, IQGAP1, H3-3B, DNAJB4, STK33, RPS6KA2, TSC22D2, ADGRL2, SMS, PRKCD, BZW1, DDOST, PAPPA, RRM1, PPP1R9A, ANGPTL2, DRD2, NUP188, UGCG, GALNT12, FBLN5, TOB2, GOLGA3, RPS3A, RAB7A, ZNF532, LONRF2, EDIL3, CAPN15, FAM169A, MYPN, CFTR, CD109, SSTR1, FURIN, PPP2CB, TIPE1, P4HB, SLC38A2, PACS1, ORC1, HERPUD1, ZBED3, ARHGAP26, RC3H2, PPIB, RGCC, CCNF, DNM2, BHLHE41, TMED9, ERCC2, TIMP1, EIF5B, GFM1, DGCR2, KSR1, CNN2, HSPB8, SETD1A, YY1, MT1M, COBLL1, LAP3, ELFN2, CALU, LRP1, CHRD, PODXL, SUB1, HLTF, CALD1, HCAR1, CORO1C, KCNIP1, IFI27, SMIM30, EPB41L4B, BCAR1, PTGR1, HECTD1, COPS7B, CYB5R2, FAM162A, SAR1B, TGM2, LASP1, SRI, CD151, CHPF, DDIT4L, HIPK3, CNTNAP1, WLS, HSPD1, PRXL2A, EEF1D, SLC30A1, F2RL1, ITPRID2, GATC, GALNT2, CIT, UHMK1, GJB6, EXOSC9, EFR3A, NCEH1, ZHX3, KRT8, DAAM1, EVPL, MAN2A1, RNPS1, B4GALT5, FZD8, MEI1, DCBLD2, ZNF544, PLSCR1, TRAP1, SLC12A7, CXCR4, DDR2, DUSP3, TBL1X, SIGLEC15, NCKAP1, PDE3B, NKD2, ITGA3, TTC19, PPP4R1, COMT, AMPH, FAM107A, CTBP1, ATP8B2, ATP2B4, HOOK1, TNPO1, RAB2A, RBFOX3, ABHD8, FLYWCH1, SLAMF8, RAB3D, GTF3C4, DCAF16, MGAT4B, FKTN, SLAIN1, TFAP2A, RPL35, SAP30L, GSTM4, IFIT5, WWP2, SBNO2, SASH1, SNAI2, EDEM1, CREB3L1, ZNF93, CARD11, NRBP1, ABHD14B, HDLBP, SMG1, TAF5L, C3orf70, BEX5, SNX29, SLCO4A1, CLIP1, GUSB, KCNK5, GPAT3, ELF4, VAMP3, ZNF433, TDG, TM4SF1, TMEM178B, ADARB1, NGFR, NR1D1, FAT2, TMTC3, TBC1D14, DMTN, OPHN1, ACTB, INSIG1, PIH1D1, ELAVL2, BZW2, STOM, FGFBP1, SERPINE2, SKI, SYTL1, SAC3D1, STARD10, SLITRK1, ZNF703, PARP9, PALLD, FABP5, DPYSL3, PLEKHB2, MLEC, DNASE1L1, PDHX, PHC3, GNPNAT1, VAV1, NFKB2, IGF2BP1, ARRB2, BLTP3A, SDC4, PABPC4, KLF4, KATNIP, DDX60L, DHRS2, DNAH17, HSPBAP1, SNRPD3, CCN2, SIX1, TNRC6A, STX2, MEPCE, TJP1, VCP, MAP4K5, CHMP5, APOBEC3G, SYPL1, CTTNBP2, RANBP6, TMEM131, EMC9, UTP20, NOMO1, AP3M1, SETX, GFOD2, TMSB4X, TSR3, LTBP1, GJB3, PTPN3, NCAPG, VWF, DDX18, WDHD1, GOT1, NCLN, TLE1, RGS9, IFITM3, FTL, TESK1, FBRS, GRAMD1C, TGOLN2, COL6A3, GSK3B, ARL4C, CLPTM1, SRD5A1, PMPCA, CLSTN1, MYRF, APP, KDELR3, MTPN, CEBPZOS, JMY, CEMIP2, COPB2, ABLIM1, GATAD2A, PAFAH1B1, ABHD5, PDIA6, ELOB, CDH6, DNAJA1, PPP2R3A, CYB5B, EFHD1, HNRNPA3, ITM2C, CNTRL, PXN, GLT8D1, SPATS2, FBXO32, RPP30, RPS26, ERG, MICU1, CAMSAP2, MAP2, RB1CC1, PTPRK, MSX2, BEX4, LRRN1, MYL6, FAM168B, TTC31, AQR, PLPP3, KLK10, POMT1, PTPN9, SYBU, TBC1D8, GPI, LUM, DIPK1A, RPS2, EIF4B, RALA, YKT6, CHD8, NIPSNAP2, GAPDH, ACSS2, CAMK1, RORA, GLG1, C14orf119, LRP12, GOT2, UAP1, OCIAD2, MINPP1, KIAA1614, TUBA1B, COL4A1, RTN4, RPL3, OSGIN2, ANKIB1, MMP2, SMYD2, GPRC5A, PPM1G, CENPE, TLE4, EFNB1, MRFAP1L1, EGR1, CYGB, WBP1L, HIF3A, TWF1, PHLPP2, FTSJ1, RASIP1, PROCR, ASPH, M6PR, XIAP, CLDN11, MIB1, APRT, TMED7, COQ8A, WDR37, LFNG, METTL17, PKIG, LIMCH1, EDF1, UBALD2, TGFBR2, CRYBG2, GGT5, SETD5, FNDC3B, CPA4, MKRN1, APOBEC3B, ZDHHC7, LIF, RECQL4, SLPI, UNC13B, ARCN1, ANAPC5, MRFAP1, LCP1, TAGLN, NUP88, FGF5, ADAMTS3, KLHDC8B, KLHL36, SGPP2, RNF20, GNAI2, FRAS1, FMNL2, SUDS3, MYO5C, EDEM3, LONP2, GATD1, ADO, SLC27A1, GALNT11, LHFPL2, PNP, ITPR3, MCU, TSPAN31, APLP1, RPN2, CC2D2A, NCOR2, RDH11, TUBB6, UGGT1, SHMT1, EIF2AK1, SLX4, STX3, C12orf75, COLGALT1, SRGAP1, RAPGEF3, BRD3OS, AMPD2, ADAT1, TMEM205, SLAIN2, WNT2B, TGFBR1, SFRP2, CTSH, SIM2, PRKCI, KIF20A, RNASEH2C, ELOVL7, N4BP3, TTF2, TIMP2, CGNL1, SMO, EMC1, RSPRY1, TSKU, PFKM, PLBD2, ALG1, ZNF296, BAIAP2L1, OAS2, OS9, TBX3, COTL1, RABGAP1L, MYO5A, TPCN1, HMGCR, CNEP1R1, TNFRSF9, KIFC3, SNAPC3, ITGB3, UNC5B, CCDC8, TBCD, HPSE, CTNNAL1, SPHK1, SLC7A14, ANXA3, CNNM1, B4GALT1, ATP6V1G1, SMC1B, ST6GAL1, PCDHGA10, ADNP, ADAMTSL1, RAB3B, GMPR2, SEMA3A, ERRFI1, ZBED11, ASTN1, RPS3, UCP2, NCAM2, TAF7, SNTA1, ARPC2, TENT5A, DPP6, ZNF253, IL17RE, APPL2, USP34, SH3BP5, PLAT, BCAT1, BRCA2, CHST15, PTPRU, FAABTP, KAT14, CDC50A, SERPINA1, EIF4EBP2, HDAC1, RAD21, HS3ST3B1, DLG3, ARHGAP22, STEAP2, ITGB2, FEZ1, SYT11, LETM1, SMG7, EDN1, SEC14L1, PRICKLE1, ABHD2, EDC4, YWHAG, NPAS2, TRRAP, MORF4L2, DIS3L, RASGRP1, RTKN2, LIMS2

Column: 42003_2022_4314_MOESM4_ESM.xlsx-Supplementary_data_1-Unnamed_4
Caption: We recently reported that monoubiquitylation of histone H2B (H2Bub**1**)  Supplementary Data 1-5
Genes (980): MX2, TNIP1, SLC35F5, AMPH, CD9, GPC6, UBE3C, VSIR, GPRC5A, SERINC2, RDH11, NFASC, RAC3, SEZ6L2, DDX60, NCAM2, CHDH, NSMF, CENPV, SELENOI, EIF2S3, ITGB3, SRCAP, VCP, CHD4, BAZ2A, SPG7, MAZ, ZNF629, PDIA4, FBXO32, E2F2, ESPL1, NTM, JCAD, PAPSS2, ST6GAL1, TUBB4B, AP3D1, DKK3, GLIPR1, NDRG1, CPNE7, CAPN15, CPEB4, SYNPO, OGFRL1, SPRING1, LCP1, SYNJ2BP, CDK5RAP2, AACS, TBC1D8B, APOBEC3B, RPL21, CNTNAP1, MBNL2, OAS2, NAV2, NEK2, PTPN9, SMARCA1, EPDR1, PLD5, CA2, THY1, ARHGAP5, GPX4, RPS6KA2, RASAL2, FPGS, ABHD2, NFKBIA, PHF19, CLTC, NTN1, PDP1, ZFPM2, HELZ2, TUBA1C, COL4A2, ZHX3, FBN2, TMSB4X, CDV3, ADAMTS1, USP18, TOX2, SUB1, ELOB, TP53I11, SLC12A7, GSK3B, STOML2, HSPA4L, SETD7, CDK17, TRANK1, PPP1R26, SEC24A, SSBP3, LRP10, RELN, DAB2IP, HERC6, SLC7A2, SETD5, ADARB1, TRRAP, RTN4, USP7, ANXA6, ASTN1, SLC20A1, VIPR1, PRPF4, CCN2, RAB23, POFUT2, MBNL1, OPHN1, FBRS, TUBB6, FRMD6, OAS3, CSTB, RIGI, GRAMD1C, HSP90AA1, TMEM132B, FRMD3, RPS29, SLC36A4, PTPRU, ABCA7, RSAD2, ZNF395, DAB2, EPHX1, ZDHHC1, PSMD7, CUEDC1, SET, C6orf62, CARD11, CREB3L2, HTRA1, SERPINH1, PHPT1, FN1, RANGAP1, CPEB2, DMKN, DPP7, OCIAD2, RAC2, HSPA8, SEC23IP, CCDC86, ATP2B4, COX7C, RAB14, THUMPD1, PODXL, TRIM25, GALNT3, ERRFI1, MEST, TRIO, KLF8, KIF20A, PLAU, PCNX4, RPLP1, HERC5, SRPRA, PAX8, SND1, ZBTB38, HYOU1, GANAB, MYH9, LRP12, MAMDC2, DCBLD2, TMTC1, ICAM1, PLAA, FBLN5, HBEGF, ROCK2, G3BP1, KCNIP3, KCNK6, TGFB1, MET, RPL3, RAB7A, CYB5B, CALR, ANKRD11, PLXNB1, RASA2, RBFOX3, KRT8, GREM1, EVC, SH3BP5, KIF2C, ACTB, PPP1CC, PIM1, CAVIN1, HLTF, MTPN, EIF1, PRRC2C, TMPPE, PM20D2, HOXD8, DMTN, NECTIN3, MMP2, FAM111B, HAS3, ITPR2, NFRKB, JCHAIN, DOK1, HIVEP1, KDELR2, MPG, GAS6, TRAM2, CAMK2N1, SHANK1, TCOF1, NTNG1, SERPINE2, ANO6, ISG15, CDH2, CRTAC1, IQCE, PSME2, STEAP4, TGFB1I1, SOAT1, ZNHIT1, UBE2N, LSR, FOXL2, DTNA, APRT, SUN2, CNOT1, APLP2, ADAM15, RBM18, KIAA0513, SUPT16H, IFITM3, TNRC18, TPM1, HOXC10, NT5E, NPTXR, NOMO1, DNAJC14, PTPN11, BRCA2, AP1S1, DCTN5, PBX1, ICOSLG, NGFR, PHLPP1, PDE10A, NCEH1, THBS1, EFEMP1, UCK1, PDPN, CRISPLD2, SMG1, NUMA1, IFI27, CXCR4, C3orf70, HIF1A, DYNLRB1, RHOC, HDAC5, CDC42EP3, KLHL24, ELOVL2, PLK2, PPFIBP1, PACS1, SRPK2, EFNB1, DOK4, ABHD4, MSLN, DNM2, RRBP1, RNF20, FCGRT, ACTR2, MALL, MTMR12, SERPINE1, FANCG, MIGA1, TRAP1, ZYX, ITGA6, SMAGP, IRF7, PKD2, NGEF, SPOCK2, CD82, TSLIG3A, SIX2, RB1CC1, TMBIM6, LITAF, SLC2A13, CALD1, PFKM, DNER, PNP, VPS26B, P3H1, EMILIN3, IFI44L, NRDC, TBC1D9, BACE1, PIP4K2A, P4HB, STUB1, LFNG, LYPD1, COL6A3, SPOCK1, ABCA3, ARPC1B, PBK, AGTPBP1, PLAT, TGFBI, PXN, RNASEH2B, UCHL1, PER3, SPHK1, LIF, INSR, TMEM50A, CEND1, IGF2BP3, GNA12, DBI, POLE3, MRFAP1, UBP1, ZNF518B, VPS35L, FEZ1, SEC61A1, COL4A1, PLOD1, CAV1, HSDL2, PLS3, LRRFIP2, ITGA3, WDR59, COL6A2, PAPPA, SAV1, ST6GALNAC6, UBXN1, PRSS23, WIPI1, PTPA, HMGN2, WNT5B, P4HA2, DCDC2, SEC16A, SLC15A3, ANKIB1, EHMT1, SAC3D1, SEC13, LAMB1, PCSK5, IFITM1, OASL, ARL1, SELENON, PDE4D, ARHGAP31, CDH5, RPL6, NUP214, NUP210, GPC4, COG5, PKM, DICER1, CNN2, GFPT1, SCAF11, IFI44, ABL1, EPHB1, RXRA, PNMA2, PLBD2, PPP1R12A, GALNT2, CYGB, MAN2A1, SNX19, EPSTI1, CMPK2, PHLDA2, HMGA2, PDE1C, DSG2, RBPJ, PYGB, STAT1, SLCO2A1, DAZAP2, PLXDC2, CRTAP, ADAMTSL3, GLE1, TFRC, LDHB, MDK, MYO1D, MGAT4A, RETREG1, DDX31, DUSP3, DNAJA1, SPARC, ABCF2, GAPDH, SH2B3, ASAP2, SETD1A, IMPDH1, DCAF12L1, TMEM248, C1GALT1, SEC24C, SLC3A2, OAS1, SNED1, KLHL36, RHOF, CNN3, NPEPPS, MMP14, AP1G2, PINK1, EPHB2, ARF4, GBP1, CALU, RNPS1, ANGPTL2, SAMHD1, RPL32, ZIC2, GPI, ALDH1A3, METTL9, KIAA1614, TMOD1, LIMD2, HSPG2, KLF9, GNPNAT1, CYP1B1, KCNMA1, SYPL1, NUAK1, BHLHE41, MAOA, WDR37, CDK6, TGM2, NEDD9, ANGPTL4, TUBA1A, OSBPL8, ADAMTS5, NID2, PLA2R1, EGR1, JPT2, LPAR1, PTPRK, ATP13A3, PNN, TNFSF4, ATP5F1B, TPM4, TSPAN9, TLE1, RORA, CCAR2, ZMAT3, RRAS2, CDCA2, GOT1, ACTBL2, MRPS2, COPG1, IFNGR2, ADAMTS14, FNBP1, CERS5, ABCC4, AJUBA, NRP1, GLUL, EEIG2, DDB2, SLFN13, RCN1, PIEZO1, LIMCH1, MTA2, TRAPPC6B, SCNN1A, CAV2, ECPAS, CXCL1, PTPRJ, TCF25, ERO1A, UHRF2, WDR5, UTP20, TNPO1, S100A10, EFNB2, SYT11, OS9, MAGEH1, GIT2, SIGMAR1, PPIA, PCDH1, MXRA7, RABEP2, POLDIP3, NAV1, PLOD2, COPB1, FSTL1, GNS, LIMK1, CHD8, MPP4, CEMIP2, NEK6, RPL7A, TUBB, RPS4X, MAPK8IP3, MRPL28, KIRREL3, TTYH3, EXD2, NETO2, CDH11, KLF6, PRTFDC1, SHC3, TSKU, PARP14, CHPF2, ARHGAP17, STT3A, SEPHS2, GPNMB, CAP1, ARMC5, SDC3, ARHGAP24, CCNA1, FAM169A, TRIB2, TNS3, ITGB2, NEO1, CREB5, CLDN1, NFX1, GRPEL1, KDSR, ALAD, CTSV, CPED1, CLDN11, STEAP2, PLEKHB2, MANEAL, ACO1, UBAC1, DDX60L, TBX3, FRMD5, GGCX, FRMPD4, TGOLN2, KCTD16, NACA, PSME3IP1, STX2, UNC13B, UBE2I, DLG3, SEMA3C, WDR1, TONSL, CD34, LRFN4, GJB2, MSN, CEP295, LTBP2, QPCT, KDELR3, TAOK1, TM9SF4, MEIOB, PPL, FBXW5, SCD5, MCFD2, LHFPL2, IQGAP1, PKP2, A2M, TRAF7, CALM2, MOB1A, TMEM123, MBNL3, PLEKHG1, CFH, RALA, C11orf68, PSIP1, EIF4EBP2, CELF2, F2RL2, ARPC3, TOX4, EDEM3, GOLGA4, GDF11, SLC35F1, BNC1, TADA3, TNS2, PPP6C, MFHAS1, GPRC5C, ARF3, PTGES2, KLF3, MYO5A, NDUFS8, SLAMF8, MAPKAPK5, SMIM30, EEF1A1, STX3, ZDHHC15, PFN1, RPN2, RPLP0, TXN, TAF5L, KCNJ15, APBB1, IFIT3, HERPUD1, CD151, CPE, MFAP5, STX1A, RFLNA, VEGFC, FLNC, GLT8D1, IGF1R, FBXL19, NUP188, PICALM, TACC2, ZNF469, SEMA7A, CAPG, PACSIN3, CRAT, IL17RE, HAS2, KCTD10, SLC4A7, DTX3L, EMP2, STX1B, KLF4, VPS41, MAP4, ADCY7, PLAC8, INHBA, ABTB3, SLC39A7, CAMK1, CXCL8, PDXK, FMN1, SH3BP4, FAM107A, DCLK1, TGFBR3, PRMT2IP, CTNNAL1, SPTLC1, ALDH3A2, INPP5E, SLC6A17, RANBP6, RSRC2, SPTBN1, PARP9, C1orf226, MYO5B, MSRB3, SLC2A1, PKN3, CCBE1, GTF3C4, RARRES2, MBTPS1, KCNK2, ATP2C1, RPL22, NIBAN1, MYBL2, KCNJ6, WNT5A, RGCC, ARHGAP18, DENND1A, NT5DC2, ABCC1, SVIL, NFATC4, TMED2, SKI, PCDH7, PSAT1, FUBP1, EGFR, LAMA5, DYSF, LOXL2, LOXL3, ACTN1, TULP3, SLITRK1, PDK2, HHIP, COL18A1, GRB2, RPS7, CA8, GBP4, KIAA1958, DPH7, POGLUT3, FZD3, MLH3, ARHGAP26, CBR1, AARS1, TGFBR2, F3, COL5A2, TMEM178B, ENO1, DEK, REEP2, TBC1D8, THSD4, EMC1, IGF2BP2, DNAJA2, CTSB, ARSA, TACSTD2, RPS3, AKNA, IFIT1, FSCN1, TDRP, LSAMP, SDC4, VAMP3, SEL1L, SRPX, IKBIP, TJP1, RFK, DOK5, PLPP3, ANPEP, PPME1, PCDH19, MELTF, RRM1, ETV4, REC8, HPSE, RPS6, BRD3, FBXL16, LDLR, ACTR3, FAM107B, CSNK2A2, TP53, UHMK1, EXOSC2, SCARF2, PDAP1, PYGL, CLIP3, VIM, BRD3OS, ZDHHC7, MYL6, ARCN1, SIM2, WDR35, SALL2, LRP1, SHROOM3, TMEM263, SFRP1, ENTPD7, SGPP2, BCAM, TAPBP, SUN3, CACNA2D1, STARD7, CEP78, TENM2, HSPB8, CCN1, TBL1X, SH3BGRL3, DPYSL4, EVPL, GSPT1, ZFP37, ASPH, QPRT, PALLD, BAG1, DCHS1, DMBT1, PHYHIPL, TUBA4A, YWHAG, ATP8B2, FNDC3B, STOM, RPS2, RPA2, EIF4B, EFCAB14, ROR1, FKBP14, TYMP, PRRC2B, DDX24, ARHGAP29, ZC3H7B, SH3GLB2, EMP1, TAGLN, RAI14, RPL14, CPM, NRP2, WFS1, AMZ1, PSAP, SEMA6B, TERT, QKI, DCAF16, HERC4, APOL6, AGRN, SORL1, LOX, CDYL2, GNB2, ZNF521, SLC2A10, CIZ1, MX1, ST6GALNAC4, KIRREL1, FGFBP1, CDC42, APLP1, HSP90AB1, MYO1B, RAB3D, DDB1, RCN3, RPL37A, CARNMT1, ADGRL1, CALHM5, MGLL, IPO7, LIMS2, POU3F3, KCNN4, GPR21, PLXNA2, RAC1, VCL, SIK1, OAT, IFIH1, PLIN2, SLIT3, PTGR1, SEC14L1, EIF2AK2, MAPKAPK2, ALMS1, TOP2A, ELP1, RPL4, XAF1, KHK, CELSR1, PTPN21, ACAT2, CEP55, XYLT2, DPYSL3, STRBP, CRIM1, DLG1, ABLIM1, NDST1

Column: 42003_2022_4314_MOESM5_ESM.xlsx-Figure_7f-Unnamed_0; 42003_2022_4314_MOESM5_ESM.xlsx-Figure_7f-Unnamed_4
Caption: Supplementary Data 6
Genes (17): MAPK8, AKT3, AKT2, GSK3A, AKT1, RORC, MAPK10, MAP2K6, MAPK1, GSK3B, MAP2K3, MAPK3, RPS6KA4, CREB1, RPS6KA3, MAPK9, RPS6KA1
